Paper: PMC3611035
Source: Rummagene, which extracts columns of genes from supplementary tables. Genes are given as human symbols even where the study used another organism, and not in the table's order.

Column: 401_2013_1078_MOESM1_ESM.pdf-0-Gene
Caption: Supplementary material 1 (PDF 7947 kb)
Genes (22): OPTN PRNP TARDBP SOD1 PSEN2 PARK7 FUS SNCB LRRK2 PSEN1 PRKN PINK1 GRN APP UBQLN1 VCP CHMP2B UBQLN2 MAPT SNCA GBA1 TAF15
